Gene lists read by software from the paper's tables and supplementary files (Rummagene). Names were converted to human gene symbols, whatever the organism studied; row order is not kept.

Genes (2346): OR13C5, PLXNA3, RBM25, CHD7, CARMIL3, KLC4, CLASP1, TTC33, CLTC, CTTNBP2NL, CCDC82, RBMX, NUP35, EPS15L1, EBF3, NOC2L, ANKRD54, SRRM2, FSCN1, ARFGAP2, CCDC25, PEAK1, ANK2, STARD10, CABLES2, MAGI2, RRAS2, PLEKHM2, BRAF, GPN1, HACD3, OSBPL5, CSNK1E, NCOR1, DBNDD1, ASMTL, EDC3, NGDN, ZBTB7A, SVIL, ZRSR2, TSLIG3B, PTPDC1, NAF1, CCSER1, PURG, CDH10, PTS, FNTA, CNGB3, CHRNB3, DMXL2, GABBR2, HYAL2, EIF3J, RRBP1, HNRNPC, WDR48, CASK, NCAM2, NCOA5, FLII, KBTBD11, PHC3, SLC4A8, CLVS2, ELFN2, SGTB, VAT1, SERF2, NSD1, WASF3, USP8, ASAP2, MYH10, CPEB4, DGCR8, DNAJB2, SOS1, SPRY4, SIRT2, DNAJB6, P2RX3, MKI67, SH3PXD2A, TMEM132E, MCM2, SP4, ZNF813, SAMD4B, RUFY3, UTP14A, RNF2, FBXL20, OPTN, TJP2, NCAPG, SUPT5H, XKR7, PDE4D, DSN1, SARM1, SLC1A2, JPT1, MTOR, DFFA, CLIP2, ERO1B, FAM53C, XRN2, SH3GL1, ZNF678, MAP3K4, ACTR10, USP16, TOP2B, APIP, MCRS1, LMNB1, EPN2, EXOSC9, RNF214, GPR155, TRAK2, VDAC1, CMTR1, KNL1, HDAC4, PLEKHA3, EMD, CTIF, SEC62, PRKCD, SLIRP, RAB34, KLHDC4, TBC1D22B, GPC2, SLC39A6, AHSG, RGL2, RRP1B, POLR2A, NUCLEOLIN, STX7, ERCC6, LRCH1, FANCM, SLC8A2, NSD2, ARHGEF2, MRPS16, FLNB, HDAC1, CXADR, MAPK3, RAPH1, PRKRA, BAZ2A, CIRSR, CTR9, KDM1A, PAFAH1B3, OSBPL8, TMEM169, RAI14, STAMBPL1, STK24, ANKAR, BOD1L1, MAP1B, NHSL3, PPP1R12C, EPB41L4A, NBAS, NOVA2, SMC3, USP42, HYCC2, RBM43, TLE3, PUM2, PLXNA4, CLCN6, DYNC1I2, DSTN, KIF5C, NIBAN2, RIMS1, STXBP1, UBE2O, MORF4L2, PCNP, CHAT, SCAMP3, TAB3, ICE1, PTPN1, EIF4H, SNRK, STAU2, ERC1, SCG2, PAK5, HNRNPL, RERE, PCGF6, CTDSPL2, CEP170, ITSN1, DNM1, THOC5, GLYR1, RPUSD2, ZNF451, SGTA, SNAPIN, MN1, KRT7, NCBP3, MVB12B, GPRIN3, SRPK1, NAV3, ZFYVE26, THOC2, TBC1D1, EIF3G, LMTK3, MARK1, RNF168, FHOD3, SLMAP, VPS52, SPATA2, HNRNPM, CTPS2, IRF2BP2, RBM26, SLC3A2, EIF5, H2AX, DYNC1LI2, MTA1, YWHAQ, EXOC1, PGBD5, NUP88, MGRN1, HSD17B4, TNRC6C, RPL18A, MRTFB, RTN3, SRSF10, SCML2, IL6, CALU, EIF4ENIF1, GPCPD1, VPS4B, SYT1, EHBP1, CTU2, NEO1, RAB4A, TCF20, ISLR2, PPP1R12B, KIF2A, UTRN, GATAD2B, CHMP3, SUCO, PRPH, ZNF639, EIF5B, FNBP1L, STOML2, SLU7, APBA2, TMCC2, PACS2, GPS1, ZNF641, WDR4, ARHGAP35, ATF2, XPR1, NAP1L1, GBF1, ASTN1, DCLK2, CHP1, NEFL, CLN3, YY1, CFDP1, SRSF3, PHIP, CKAP5, EPB41L3, UTP20, PRKG2, ADAMTS16, CEP131, DOCK3, NUP98, VPS50, DIRAS2, PRPF3, ZNF462, PPP6R3, GAPDH, AKAP11, SGIP1, ZMYND8, HP1BP3, LRTM3, MDC1, RAPGEF1, XKR4, FEZ1, HIRA, DPYSL2, FOXK2, PHACTR4, GABRA3, BCR, THOC1, ATP8A2, FIP1L1, MYH9, IQSEC1, LARP1, SNX12, UCHL3, RALGAPB, C17orf75, RNF20, POLR1D, TRIM71, CASP2, KIAA1671, OSTF1, ZNF354C, PNPO, CDKN1B, NOL4L, DLG1, SRSF6, TMED2, LRFN1, MPRIP, NOP56, FIGNL2, UBE2E1, APC, DLGAP5, MYCBP2, CACNB1, DR1, RAD18, TNRC6B, ADNP, TTC9, FLNC, STMN1, FRMD3, PARG, ABCG1, CSNK1G2, MICAL3, NASP, DDI2, UBR5, TRIM36, KIFAP3, TUBB3, PCDH17, AMOTL1, RASAL2, AGAP1, HDGF, ALAD, PBRM1, CENPF, F11, CDK16, BAG3, PIK3C2B, SYNRG, ZC3H14, PDCD5, COPS3, PPP2R5B, THUMPD1, TTYH3, PA2G4, EZH2, KRT18, SLC16A2, LRRC4B, G3BP1, RBM14, TTC14, KIF21A, CCNL1, SORT1, CAMK2D, PNISR, TMPO, MTRES1, CASC3, CERKL, ARID1A, ARMCX3, MIOS, MCF2L, DMTN, PSD3, DNMT3A, CAMKV, KSR1, BRSK1, TMEM11, CDC42EP4, TCEAL2, DLG2, MGMT, PBXIP1, MAX, PCLO, CAMK2B, CTNND2, RBM4, UIMC1, DIP2C, NCAM1, RAD23B, INPP5E, ZNF768, ARFGEF3, REEP2, DENND1A, HMOX1, SETD2, U2AF2, CECR2, INTS1, NEFH, FLVCR1, RPL21, TOM1L2, CCNYL1, SMG8, OR4D6, CCT7, WDR37, TCOF1, PKP4, SCARF2, GNG2, RCOR2, NICN1, CLASRP, TNIP1, SIPA1L2, CACNA1E, PARD3, BYSL, TGOLN2, KCNH7, TLE5, MED24, SALL3, MTSS2, CCNL2, MYEF2, LEO1, TRAPPC12, PXN, CBFA2T2, MRPL10, CHGA, MCM3, LRWD1, EI24, OSBPL6, DNAJC5, GPRIN1, MPHOSPH8, C1orf21, CTPS1, GIGYF1, GIT1, KIAA1549L, EFHD2, USO1, DCP1A, GPHN, ARHGAP32, GPM6B, BRD7, FARP1, SRGAP1, RAD54L, SEMA6C, PACC1, EIF3F, SSX5, METTL25, GSK3B, YRDC, PKN2, METTL14, NOVA1, HPD, MLF2, SMARCA5, TTC9B, NKTR, RNF146, RELCH, SSH1, USP24, SYN1, OSBP, ZYX, NECTIN1, SSRP1, SPRED3, CAAP1, SH3BP5L, BLTP1, SCAF4, FAM177A1, PSMD2, TMEM74, ABCG5, CENPV, SMCR8, ACIN1, C11orf52, PHC1, REPS2, HERC1, HSPA4, NOPCHAP1, GSN, FAM169A, JMY, ISL2, NPDC1, RGS3, PHACTR1, RANBP9, PRKCB, TRIM9, VPS26B, TSC22D3, CRNKL1, CALD1, EBAG9, TCP11L1, PODXL2, UBAP2L, CRMP1, USH2A, TAOK1, SULF2, SDAD1, ZNF711, TSC2, AIFM1, NKX6-1, PML, STX4, BCAR1, UBR3, EPHA8, RHPN1, UBE4B, SRCAP, C1orf35, WAPL, MAP4K5, SET, ZSWIM8, TNC, NF1, PGM1, TSPYL4, MAP4, ABHD3, TSC1, ZNF428, PRPF38A, ISL1, YLPM1, SNRNP27, FBXO42, SFSWAP, DOCK4, ACSL3, ATN1, RPL13, ARID3A, NUDC, RNF113A, MTX1, RPL37, PPP1R3F, NES, SUB1, USP10, RNF123, BRF1, IMPDH2, BMPR2, NUP155, SERBP1, CIC, RET, SND1, LIMCH1, ARRDC1, ANK3, RAB1A, PI4KA, BTBD8, RTKN, NCOA2, TRRAP, GAREM2, APBB2, NANOS1, IRF2BPL, SZT2, HMGN1, SYT11, POLR1F, DCTN6, DDX60L, TAF12, HID1, RBBP6, DIDO1, NBEA, NUP50, GGA3, FAM234A, NUMBL, PPP2R5D, TPX2, PRKAR2A, PPP1CB, DYNC1I1, HNRNPH1, PPP1R7, MAP6, RALY, CHD9, PRRC2B, PPP1R1C, CRTC3, MTMR14, RAPGEF2, SPTBN1, REPS1, ABL2, ZNF830, EML4, ADD2, SIRT1, PLPPR1, CPSF7, GRK2, SF1, ARID4B, COIL, LIMA1, PGRMC2, ITPRID2, KLHL41, TMEM230, FRMD8, EPB41L2, HMBOX1, SLC45A4, TUSC2, DNAJA3, KLC2, SON, TARS1, ROBO2, SEMA6D, COL11A1, NDRG2, PAFAH1B2, DCX, RNPC3, INTS13, APC2, PCBP1, BSN, THRAP3, NOLC1, KHSRP, WNK2, STRN4, BCL9, DLG4, KIF11, PABPC1L2A, SNAPC5, WIPI2, LRRC47, FHDC1, ELAVL1, RAF1, CAD, CFL1, BCL2L13, PGM2L1, AIDA, MYH15, TRAPPC14, KIAA0513, EML2, MICAL1, PPME1, TOE1, CPPED1, TACC2, ABLIM1, SNX17, LPIN2, C2CD4C, PDPK1, TOMM22, DTNA, CHERP, PLEKHA5, BEND3, MARCKSL1, SORBS2, EIF2B4, KLC1, TMEM200A, ROCK1, INTS3, DEK, TRIOBP, TRIM2, SHARPIN, DGKI, AGFG1, CANX, SMAP2, EIF4EBP1, RUNDC3A, SLC38A1, ID4, NEURL4, MROH8, RASGRF2, MARK2, HDLBP, CDC42BPB, C2CD2L, SLC9A1, AP3D1, DCTN2, ARHGEF17, PAXBP1, SRSF8, SMCO3, AAGAB, CELSR3, NIPSNAP1, FLNA, EFNB1, ZNF608, GTPBP1, NAGK, RUSC1, SH3YL1, RIC8B, CDK7, EEF1D, RPS6KC1, IL16, NFXL1, PLXNC1, BUD13, CBFB, ERGIC3, KIFC3, BAZ2B, ORC1, BABAM1, ATXN2L, TBC1D24, ARHGAP5, POLQ, SKIL, SF3A1, SURF2, RBM28, PRKAR2B, ENSA, TCP1, CD109, FAM171A1, RAP1GAP, KALRN, REEP1, TTF2, CACNG4, ZNF512B, PPID, ANKRD17, EIF4G2, MPND, MAST1, PDZD4, RALBP1, HOMER3, ARHGAP44, ATP2B4, PNN, LDHA, GTF2F2, TIAM1, AHNAK, POLR3E, PRKAR1A, UBXN7, NAXE, EIF4B, LBR, ARL6IP4, CHGB, MAGED4, MYO18A, RPS8, MAP2K4, LPCAT1, MAD2L1BP, WDFY3, RBMXL1, LYSMD1, SPAG9, TOM1, KCNK10, TNS1, SAMD1, PIMREG, RAP1GAP2, HDAC7, EPB41, CHLSN, ZFYVE19, FGD6, BICD2, FTH1, TMSB10, SEMA4D, RPRD1B, CDS2, DMWD, FAM171B, CCNH, IMPA1, TRIM46, CBX1, MON2, UBXN2B, PPP3CA, ADAR, RIN2, PHF6, DNTTIP2, SOX11, RBM34, PALD1, BASP1, ANAPC1, CAPZA2, CHD8, AAK1, NUMA1, FRMD4A, MBD3, CLVS1, GRM2, SAFB2, MAU2, SHANK2, EPX, DYNC1H1, PPP1R3E, RASEF, VAC14, LBH, NEMF, PIP4P1, TMSB4X, ARHGDIA, KCNQ2, ROBO1, ATG2B, PTMS, SAFB, DDX46, SCAPER, TENM4, TTN, PHF3, CHMP2B, KCTD7, EPHB2, NRCAM, JAKMIP1, VPS37D, CPSF4, GSS, TOP1, CEBPZ, SYN3, SLC16A1, SKA3, ZNF521, CAMK2A, EFTUD2, RRP8, SNCAIP, SYNJ1, UBR4, GLCCI1, FGD1, CCDC93, CPNE1, HSPA4L, DNM1L, PPP1R3D, PRG4, TSLIG2, CSMD3, MYO9A, OTUD7A, EML1, SSTR2, CCDC88A, RIMS2, MYO15A, EPN1, NUP133, FBXO41, GDAP1, PPFIA1, JMJD1C, PPP1R10, HECTD4, AJM1, OR51E2, ANKFY1, TP53I11, PDCL, AP1AR, SRF, G3BP2, MOV10, SEC61B, ABI1, TRAPPC9, NUP93, GORASP2, WDR89, ENO2, CSNK2B, STXBP5L, KDM1B, PTBP3, PLEC, SBF1, TEX2, RETREG2, RBM15, GTF3C3, SRSF2, WDR59, IL17RD, PSIP1, IGF2BP3, ACSS2, ZNF322, PLEKHA6, RIMS4, MACROH2A1, BICD1, CWF19L2, IWS1, PBDC1, PPP1CA, INPP5F, NACAD, KDM5C, FBRSL1, CAP2, SGPP1, PPARA, PDAP1, COBLL1, NHLH2, UNKL, HMGA2, NECAB2, MDN1, TP53BP1, DENND4B, INPP4A, FAM117B, SRSF7, ARHGAP21, PEX5L, RBM5, DNAJC8, CIRBP, FNDC3A, CC2D1A, SNX11, NUP214, ADAMTS13, NDEL1, KCNH8, ZRANB2, CACNA1C, FRMD5, YWHAG, KAZN, RABL6, MAPK4, ELAVL4, ACVR1B, GYG2, ARHGEF7, ZKSCAN1, MTMR7, H1-10, NCOA7, RPL31, TMEM132A, EEF1B2, ATAD1, TIAM2, DNER, FBF1, PLCH2, CLASP2, PEA15, IGF2R, SRGAP3, DDX42, CBX3, GNAS, ARPP19, DICER1, ATG9A, STMN4, WDR26, CAST, PPP2R5C, DACT3, BAG1, ASAP3, HEXA, PTGES3, NEK3, HABP4, CNOT10, ATP13A1, CCDC66, UBN2, DNAJA1, MPP2, NUF2, EXPH5, HDAC2, BLOC1S3, RSRC2, KCNB1, ADD3, DMXL1, STK10, SYNE1, MIEF1, MCMBP, ARGLU1, SETD1A, SMG6, METTL3, LAIR1, RADIL, FOXK1, TLN2, NF2, RAD50, AFF4, HSPD1, ABCA3, RSF1, ARHGEF10, PGBD3, CDKL3, VCL, CHORDC1, EIF2AK3, SLC6A15, HNRNPH2, MTMR3, UHRF2, PHF2, UFL1, NAB1, ATF7IP, TSNAX, EDC4, HNRNPA1L2, SHISA6, RFTN1, ACTL6A, AKAP17A, CCDC167, FSD1L, AMPH, TUT4, CCDC92, DMAP1, MTMR9, TRIM28, CARMIL2, CCNK, KRT8, SUDS3, HMGN3, NSFL1C, ZNF622, P4HTM, SHF, JUP, PDS5B, GPATCH4, CAMSAP1, PALM2AKAP2, IKBKE, MAP7D3, PDCD2, NUCB1, KRI1, NUP160, RRAGC, PRR36, GSPT1, KMT5A, RPAIN, MTHFD1, CYP19A1, NGFR, WWP2, CTTN, LAS1L, EPS8L2, DAG1, MFSD6, GRK5, ZC3H11A, KDM5B, ZNF491, LAMTOR1, WNK3, ZNF609, MPPE1, TBCC, PEG10, ROCK2, TTYH2, VPS54, CDK13, HROB, GPI, STMN3, PSMD1, MTDH, CKAP4, ADD1, AFDN, PRPF38B, TLE1, SRCIN1, HMGCR, FCHSD2, MAP4K4, ARFGEF2, TMEM201, GTF2F1, SEC31A, HELLS, SYT7, SNX6, SRSF9, HNRNPUL1, CSTF3, AHCYL2, LMOD1, SEC24B, ANKZF1, NHERF1, VPS13C, WIPF2, STMN2, EXOC7, CRIP2, IGSF3, FERMT2, N4BP1, KIAA1586, SERPINI1, PRKDC, CCAR1, PSMA3, BRCA1, PAK4, FCHO2, MEX3A, WRNIP1, GATAD2A, CRKL, VIM, MSLN, GAPVD1, CRABP1, SRRT, HCN2, STOML3, EHD1, CBX5, GRSF1, CDK11A, MED19, FUBP1, PGAM1, RANBP1, SRRM4, CPLX2, MTA3, UCHL1, CMIP, USP5, SYT13, GARIN2, SUGT1, SNX27, LIMK1, SRSF4, TANC2, LIN28A, NUP153, MAPRE3, PRICKLE2, EIF4G3, TENM1, MARCKS, SIK3, DNAJC17, DST, AP3B1, SHTN1, CAMSAP3, GPRASP2, PHYHIPL, SLC1A4, SURF6, AP3B2, SF3B1, NOP58, KIDINS220, RIC8A, DKC1, COPA, PSMF1, RAD21, TOPORS, WDR70, ST3GAL4, DPPA4, PHF20, CBL, MBD1, SLC35C1, CAMK2G, GCKR, HJURP, RASSF2, PAPOLG, SLC4A1AP, ATRX, SCG5, ATP2C2, ELAVL2, WDR47, RBM39, MCM6, SNX24, EVI5L, SF3B2, PTDSS2, ZNF687, HDGFL3, OTUD4, ABCC4, ZC2HC1A, SCGB1D1, CENPC, HNRNPK, NRBP2, MAPRE2, TRAPPC10, BCL2L12, KRT222, SLC39A7, PCBP2, FRYL, PHETA1, NUMB, PAK2, SPTBN2, EPB41L4B, TGFBRAP1, DHX8, ARRB1, NCBP1, HS1BP3, PI4KB, AMER2, ITSN2, JPH1, KCTD12, UNK, IRX2, DCAF1, PSME3IP1, DGKH, AKT1, SUPT16H, SCAF11, UNC5C, ARMH1, METTL22, TPI1, MACO1, SNAP91, PUS1, ALS2, SH3KBP1, LDB1, RPTOR, USP9X, PFDN4, ING4, NOSIP, DOP1B, PURB, CASD1, ZC3HC1, LRRC7, PHF14, TFIP11, PRKAA1, PSMC2, MAP1S, AKAP9, HERC2, HYDIN, DPYSL3, SGSM2, RAD54L2, DSP, VCAN, ATL1, PPIL4, CEP135, CTNND1, KCTD16, PIK3C2A, XPO6, TMEM184B, SACS, CDR2L, WDR20, FAM131B, INA, UTP18, HSP90AA1, FXR2, CBX8, ZMYM2, STRIP1, CCNY, IGF2BP1, CLINT1, NSD3, SNCG, TSC22D4, RPL34, VGF, PTOV1, SLC17A6, MYO5A, CADM1, RMDN3, TGM6, CACNA1H, NPM1, RGPD3, DCLK1, LRBA, CLOCK, NRBP1, RCC1, FAM76B, MAGED2, WNK1, KHDRBS1, PRPSAP1, SRSF5, DDX39A, SNX2, CDK11B, RSBN1, STX1B, MICALL1, DNM3, DDX20, CCT2, PSMA5, AKAP8L, ZC3HAV1, BEND5, TAC1, LMNB2, FBXW10B, CCAR2, NSG1, CDH6, PPP1R9A, PAF1, TRIM3, MARK4, PRUNE2, SRSF1, RTP2, RAB3GAP2, ZMYM3, IRGQ, NMNAT1, RGP1, XRCC1, CDK17, USP39, BPTF, UBTF, WIZ, ENO1, KRT19, RBM15B, BRSK2, CAMK4, SYN2, TMEM237, SRGAP2, PJA2, C1orf52, PRKCE, SIPA1L3, SYMPK, DDX23, BAIAP2, FBXL19, SH2D3C, CUL2, IRS1, AKAP12, RBM17, MAP7D1, HSPH1, MEPCE, SCN9A, DNAI3, FAM171A2, BAZ1B, TRIO, COPB2, CHMP7, PTDSS1, PGRMC1, STX1A, EIF3H, PPIP5K1, USP48, BLTP3B, RAPGEF6, HIC2, LMBRD1, HMGCS1, L1CAM, BZW1, ZNF740, PPP2R5E, ALKBH5, MON1A, STK39, PRR12, PSMD3, WDR75, ACACA, AGAP3, EIF2A, ARHGEF12, ATP1A3, SUMO1, RPP30, RPS6, TMCC3, RAB11FIP2, HAUS6, DNMT1, LSM11, GAL, ARHGAP12, STK11IP, UBE2J1, KIF21B, FLCN, CHCHD3, DYNC1LI1, STOX2, EPPK1, GPATCH2, PSD, CCM2, EPB41L5, PYGO2, SPINDOC, FASN, LIN28B, HEATR5B, SEC63, DENND4A, LMNA, GPR50, LIG1, PALM3, SLC2A1, RALGPS2, ZNRF2, TRPV5, GNAZ, PLCL1, ITM2C, JUN, DIAPH1, SMAD1, HMGA1, CNP, GOLGA4, SUPT6H, NDRG3, IFT74, SIRT6, SLAIN1, CETN2, CTNNA1, GRAMD1C, WDTC1, SLC16A7, FYTTD1, SORBS1, RNF17, ARHGAP1, AATF, RANBP2, TSPAN16, MTMR12, PFKM, ADSL, CADM4, EIF1AD, TTC28, NKAP, YAF2, PPIL1, RETREG3, GMIP, STIP1, MTFR1L, ST8SIA3, RTN1, OXSR1, FGF13, SPEN, SPTAN1, ITPRIP, DARS1, DBNL, PPP1R35, MB21D2, HASPIN, PLCXD3, SACK1H, LIG3, SNX4, FAT3, CUL3, CDK9, TRIP12, SF3B3, PRKCA, FMNL2, POP5, XPC, IGF2BP2, VPS35, NELFE, MAP2K2, CHAMP1, EPB41L1, LARP4B, IRX3, E2F7, CPD, CTNNA2, HSPB1, PDE4B, ELOA, HSPA12A, PPIG, CCDC177, SMARCA4, LEMD2, SKOR1, CLNS1A, PRRC2C, TERF2, CEND1, CARHSP1, HNRNPDL, ADAP1, PCM1, KCNB2, CTNNBL1, ILF3, SKIC2, ZNF793, NUCKS1, VPS53, PTK7, ADH1C, CCDC85A, TANK, CDK14, DAPK1, APBA1, RBM27, PTPRN2, PTPN13, SKP1, TRA2B, ARFGAP1, MLH1, SOBP, TMEM245, KRAS, CENPA, HDAC6, PDZRN3, APEH, P2RY14, SLK, NBN, NYAP2, CYFIP1, TACC1, RBM10, DIP2B, CLDN12, HINT1, WDR77, PRKACA, CACNB3, FOXS1, HNRNPA0, PRCC, IARS1, PPFIA3, U2SURP, MADD, ARVCF, SLC12A5, IRF2BP1, TTC7B, ANKLE2, TOR1AIP1, ALK, TMX1, SNIP1, NAP1L4, STAP1, PGM3, TMEM35A, PITPNC1, LSM14A, CNOT12, FGF12, NSUN2, DLG5, SV2A, CAMSAP2, WASHC4, MAP1A, CCDC43, TNIK, MAPK1, PLCH1, PDZD8, THADA, KIF14, ARHGAP33, TTBK1, CETP, NAA10, DDA1, CDKL5, RAMAC, PANK2, PRKAB2, VCPIP1, TAOK2, ZBTB34, ZMYM4, FMN2, RALGAPA1, BCKDK, ZDHHC5, TPD52L1, RNH1, ASAP1, RABGAP1, ATAD2B, ATAT1, GRAMD4, PTPN12, TBC1D15, SLC7A14, SCRIB, SYTL1, ARHGAP39, INTS12, PIAS1, DOCK6, GAB2, PITPNM2, CRACD, CNR1, EPS15, CLIP1, CEP43, PDCD4, GTF2I, CAMK1, RAVER1, CNKSR2, NAA15, MFF, ERICH1, MAST2, AGGF1, SLC6A8, MAPT, DBN1, EXOC4, ABLIM2, DPF2, TLE4, SUPV3L1, POLD3, RPS3, CACNA1B, SLC20A2, ADAM17, EXOC2, SLAIN2, ATXN7L1, ZNF219, CIAPIN1, ZNF638, TOP2A, CIT, USP47, CAMKK2, PRPF40A, BAD, WAC, SPAST, STK4, MED27, HCN3, SENP7, SLC7A6OS, ZC3H4, VIPAS39, HNRNPF, STN1, SNX30, BORCS6, KIAA1143, MAPK1IP1L, SSB, RSL1D1, HOMEZ, KIAA0930, LUZP1, KIF5A, BRAP, MAP2, PHRF1, PSD2, ARHGAP23, DLL3, SMPD3, NECAP1, TUBB, MSI1, SEC16A, MINK1, SAMD14, UAP1, H1-4, PPHLN1, DISP2, TM9SF2, BRD8, ATP5IF1, RPRD2, PPP1R16A, ZNF407, CADPS, ZNF792, PXK, DNAJC6, LUC7L3, PPP6R2, PDHA1, PLPBP, ISCU, CHD4, SLC43A2, MXRA7, SYT3, ARHGEF11, EAPP, SMAD2, HDGFL2, CASKIN1, PNMA8A, GRIP1, DHX16, USP19, ZNF750, DVL3, OGFR, ZNF350, ADAM19, RWDD4, RBMX2, MINDY2, RBM6, INPP4B, PPP1R3B, ANO2, LSM14B, EVI5, IFNAR1, LDB3, RANBP3, PPP1R2, UPF1, PENK, NACA, MARK3, AHDC1, PRPSAP2, FAF1, ITPR2, TPD52L2, SLC35H1, STAM, TCEA1, TK1, AMPD2, PRKACB, TBC1D13, VSIG10, RBM8A, ASCC2, NIPBL, DTNB, REXO1, SKP2, WDR44, PJA1, ACAP3, TMX4, NFASC, TERF2IP, FXYD7, EFR3B, AKTIP, GOLGA3, TBC1D10B, PPP1R18, SCAF1, HCN4, SLC25A41, WFS1, MTMR6, GIGYF2, MTCL3, PWP1, DDX41, SCLY, KIF1A, CRACR2A, WDR7, PLCL2, POLDIP2, ZNF114, ATG101, SH3BP4, NOP2, SNED1, WASHC2C, PRKAB1, PLPPR3, TTK, SQSTM1, SSH2, DENND5B, ABL1, OGA, TMCC1, TBC1D4, TES, PLXNA1, GRIK4, DDX3X, CNTFR, BRPF1, EIF4G1, CAP1, MTCL2, NFX1, TRAK1, ZNF532, SNPH, GPATCH8, GCFC2, ZBTB7B, PPIP5K2, SCG3, BAG4, FAM110B, RNF31, SDK1, MPP1, DDX27, HNRNPD, SMARCAD1, SCAF8, UBL7, PHLDB1, GLIPR2, NAV1, PGK1, RAB11FIP5, NOL9, ABCB9, TMEM163, GRK6, HECW2, MAPK8IP3, LARP7, PRP4K, DENR, SYT6, TRIM33, REM2, RIMS3, PEX19, RTF1, RBM33, STUB1, CTDP1, APP, SREK1, KPNA3, DZIP3, VIRMA, PLCG1, SRPK2, MAN2A1, SRSF12, CHD1, WDR43, CCDC97, DAP3, PTPRU, MSH2, MFAP1, ACLY, ARID4A, AAAS, USP32, AKT1S1, TTF1, ANKIB1, ZC3H18, EIF4EBP2, PCF11, SHANK1, NMT1, BRD4, NPEPPS, FAM219A, NEDD4L, MRE11, H4C1, MAPK14, PRKG1, SRRM1, HNRNPU, CCDC6, TBC1D9B, AKAP10, ZC3H13, ATG4B, NEFM, ZNF318, S100A11, SYT4, CWC22, PPM1H, ALDH3A2, SEMA4C, OFD1, SYT2, CHD2, ZC3H6, FGD4, VAMP4, CAB39, RRM1, FSD1, NAV2, HIRIP3, ANP32B, CEP170B, ATXN2, KMT2E, EGFLAM, UBAP1, HEBP2, CTNNB1, DPYSL5, AFAP1, GAS2, SLC25A46, CEP350, UFD1, BCKDHA, MACF1, KMT2D, KDM6B, ANKRD30A, CNOT3, CCT6A, SMARCC2, FPGS, BCLAF3, DCP1B, ITIH2, RNF40, CP, GPSM1, RNF169, PPP1R9B, FKBP4, TRAFD1, PAXX, PPA2, NONO, HECTD1, UBAC1, SYNM, PDLIM1, UTP3, HSF2, DTD1, FIGNL1, GTF3C1, YBX1, CD2BP2, VASH1, TJP1, GRIPAP1, AFTPH, CPSF2, ADCY9, VPS4A, MAGI3, HRC, ZNF358, R3HCC1, RNPS1, ABCF1, MAP4K3, SLTM, EVL, CASP3, NMT2, ZNF568, ENAH, RPL12, PSMC1, ADAMTS20, NRDC, AKAP13, PTPN14, NCKAP5L, SRSF11, VDAC2, HECW1, DDX21, CD47, MSH6, CBARP, COL19A1, SLC6A17, MEF2A, TPPP, C11orf96, MDH1, UBA1, PLPP6, BRD3, SLC10A7, RBM4B, FBXW9, ERBIN, MINAR1, PPP1R12A, TIMELESS, GPR162, ABI2, SYNE2, NDRG1, OGFRL1, YWHAE, RBM12, RPL29, FZD3, SUPT7L, YTHDC1, ATP1B1, DCAF5, OCIAD1, HOOK3, ADGRL1, FYN, PCDH1, ULK1, SLC4A7, HTATSF1, TBCK, PALM, CCDC88C, MTPN, ANK1, LZTS1, RPS2, TRA2A, SLC9B2, EPHA5, BEND7, RNMT, CHSY3, KIAA1191, DOCK11, FBXO43, NOL10, JPH3, GOLGA7B, LAMA2, EEF1AKMT2, FNBP4, SMARCC1, TRIM67, BET1L, ERBB2, LGALSL, PRRC2A, PLCB1, PTBP1, ATP8A1, PI4K2A, TRIM24, KTN1, EPRS1, CCDC120, MORC2, RLF, CORIN, PABPN1, WDR55, CD276, RTN4, NUFIP2, WDR11, HNRNPA3, SLC33A2, GAP43, MYT1, MYO9B, ANKS1A, USP20, SUGP1, MED26, DOCK7, STK32C, EIF3B, CADM3, RBSN, WBP4, EDF1, PABIR1, GABARAPL2, MECP2, RPS6KA3, ZNF579, CKB, HNRNPA1, HUWE1, NUAK1, CCDC86, PAK1, DIS3L2, MTMR1, RBM12B, NEK1, HTT, SLC8A3, CAPN10, EEF2, PLEKHO1, RABGEF1, VPS8, AKAP1, DHX29, PTPN2, ATP2B1, GMPS, DDX54, ANKRD11, DNAJC18, DLGAP4, API5, C2CD5, AXIN2, PROX1, WDR93, PPP1R1A, TCF3, POGZ, BIN1, BLTP3A, DPM1, MEF2D, TOMM70, CCDC60, GFPT1, TMEM87A, ZNF652, PPFIA2, DDX24, HNRNPH3, DAB2IP, RNASEH1, ZZZ3, ROR2, PDE1C, ELFN1, SLC18A3, CRTC1, CDK12, SMAP1, PALLD, CACNG2, RB1CC1, PTBP2, RABEP1, PRRT2, CSTF2, ANLN, ARFGEF1, CTSZ, PPP4R3A, ZNF790, PRDM2, XRCC6, STRN, LYST, GOLGA5, KCNA2, EIF2S2, VAT1L, PGM2, ING5, SUN2, TBCEL, SH2B1, RPS27, BCLAF1, PIWIL2, GPM6A, MATR3
Column: Table_1.xlsx-Total_Phosphoproteome_iN-Gene_names

Genes (159): NEURL4, DTNA, CHRM2, CAMSAP3, NEDD4L, INPP5F, FAM53C, INA, SPTBN1, PGRMC1, ASIC4, JAKMIP2, R3HDM2, ZYX, UBR4, AKAP12, DCLK1, MPRIP, RALGAPA1, PPFIA3, BIN1, GPRIN2, AHNAK2, CAMSAP2, FARP1, FLII, CLVS2, SMAP2, PEX19, MAP1A, TACC2, CTNND2, SBF1, GABBR2, ABLIM1, KIF26B, GPRIN1, GFOD1, CLDN6, FMN2, TBC1D10B, BAIAP3, SRCIN1, VIM, PTBP2, FAM171A1, DLL3, CEP170, NES, KLC4, ABLIM2, PDZD4, APC2, TUBA1B, TSC2, CRACD, SPTAN1, GTPBP1, NFASC, EIF4G3, MACF1, PALM3, CTNNA2, PITPNC1, NAGK, PAG1, TNIK, SPTBN4, CLIP2, SACS, STK39, NECAB2, STX7, EDC4, BSN, SLC38A3, ABL2, MARK2, PRRT3, NCAM2, ANK2, SLC6A17, RASAL2, NAV1, USP47, GIT1, MAP7D1, AJM1, SSH2, KIF21B, SORBS1, RFTN1, CKB, PTPRU, MADD, GRIP1, PRRC2B, PDZRN3, GARNL3, LSM14A, GIGYF2, PRKAR2A, ARHGAP35, CEND1, HUWE1, PCLO, PPP1R3D, HCN3, EPB41L1, VDAC2, SYN1, HYCC2, ARHGAP5, PRKCB, NEFM, CELSR3, NSMF, ECEL1, RBM15B, GABRA3, CAMKK2, TRAFD1, DAGLA, PCDHGC3, NCAM1, CTNND1, HCN2, KCNMA1, CRMP1, PGBD5, PDE4C, CASKIN1, STMN4, CNOT12, PRKG2, SORBS2, MAST1, ARHGEF12, DYNC1I1, KIF1B, PLEKHA5, ARHGAP23, MARCKSL1, PLEKHA6, CDC42BPA, SHANK3, MARCKS, RPS3, ARHGEF18, SYN3, PRPH, MAP2, TFE3, AGAP2, UBA1, USP24, GAP43, TMCC2, PSMD1
Column: Table_1.xlsx-PSD_phosphorylation_sites-Gene_ID

Genes (49): GABBR2, CASKIN1, CTNND1, PRKG2, CNOT12, PALM3, MAP1A, SPTAN1, SLC38A3, LSM14A, CLDN6, GPRIN1, PLEKHA6, BSN, PLEKHA5, AKAP12, SRCIN1, EPB41L1, TMCC2, PCLO, CHRM2, NCAM2, DLL3, MARCKS, GPRIN2, RALGAPA1, SHANK3, CTNNA2, ABLIM1, NEFM, ANK2, AJM1, PCDHGC3, CTNND2, PAG1, RFTN1, PDE4C, FAM171A1, MPRIP, PRRC2B, CEND1, GAP43, AHNAK2, CDC42BPA, USP24, MACF1, PRPH, SORBS1, NFASC
Column: Table_1.xlsx-p-site_Kinase_Prediction-Unnamed_1

Genes (115): HCN2, CLVS2, PDZD4, ASIC4, ABLIM2, NEURL4, NAGK, KIF26B, DAGLA, USP47, AGAP2, GIT1, GFOD1, JAKMIP2, RALGAPA1, NAV1, SPTBN4, NCAM1, HCN3, CEP170, TNIK, PRKAR2A, APC2, GABRA3, KIF1B, CAMKK2, MAST1, VIM, MAP2, CASKIN1, EDC4, GRIP1, DTNA, ECEL1, UBA1, PGBD5, SYN1, CKB, TACC2, NSMF, ABL2, MADD, MACF1, FAM53C, SORBS2, CLIP2, USP24, EIF4G3, FLII, PEX19, CAMSAP2, PRKCB, RBM15B, PPFIA3, PGRMC1, ARHGEF18, AJM1, NEDD4L, FARP1, SMAP2, PDZRN3, INPP5F, MARCKSL1, FMN2, DCLK1, R3HDM2, SLC6A17, GIGYF2, CAMSAP3, SSH2, PITPNC1, HUWE1, SACS, PTPRU, TRAFD1, ARHGEF12, INA, MAP7D1, SBF1, BAIAP3, TSC2, RASAL2, UBR4, KCNMA1, ZYX, GTPBP1, STMN4, CRMP1, ARHGAP23, CELSR3, TUBA1B, STK39, TBC1D10B, CRACD, PTBP2, PPP1R3D, VDAC2, KIF21B, PSMD1, DYNC1I1, HYCC2, KLC4, MARK2, STX7, PRRT3, BIN1, SYN3, SPTBN1, TFE3, GARNL3, NECAB2, ARHGAP5, ARHGAP35, NES, RPS3
Column: Table_1.xlsx-p-site_Kinase_Prediction-Unnamed_9

Genes (31): SYN1, NFASC, SHANK3, TSC2, TNIK, UBA1, EPB41L1, PEX19, APC2, SBF1, KCNMA1, CTNNA2, PRPH, SPTAN1, PCLO, GIGYF2, TFE3, FMN2, MACF1, SLC6A17, SPTBN4, MAST1, KIF1B, HUWE1, GRIP1, HCN2, GABBR2, NEDD4L, RALGAPA1, SACS, SPTBN1
Column: Table_1.xlsx-Disease_groups_OMIM-Gene_ID

Genes (58): PLEKHA5, CEP170, PPFIA2, SHANK2, CNKSR2, SYNE2, TRIM24, MINK1, DDX3X, CAMK2G, NEDD4, HUWE1, ANK3, CTNNA1, CENPV, PPP1CA, STATH, NEDD4L, DYNC1H1, MYCBP2, CYFIP2, APC, CAMK2D, DOCK11, GSK3B, PDE4DIP, CTNNB1, SYNE1, STRIP1, TANC2, SEPTIN7, DOCK7, OSBPL8, ARHGAP21, CIT, TRIO, CENPF, HOMER3, MAP4K4, KALRN, KIF2A, IQSEC1, AKAP9, STRN4, DOCK5, SEPTIN9, STRN3, SPTAN1, ATRX, ARHGEF2, CASK, GIT1, CAMK2A, MARK1, CAMK2B, CCDC88A, DLG1, CDC5L
Column: Table_1.xlsx-TNIK_interactomes-Unnamed_1

Genes (228): MPND, TSLIG3B, EPS8L2, MON2, BICD1, METTL3, PPFIA3, FGD1, SRRM1, CAMSAP3, STMN3, RBM39, HUWE1, FAM131B, SOS1, CNOT12, ATP5IF1, GPATCH4, PTBP3, COPS3, ZMYND8, LIMCH1, HMGA2, NOSIP, ZNF428, ARFGEF2, SACS, SRSF1, PRPH, CASKIN1, KCTD12, DPYSL5, ABCC4, CCDC6, TRA2A, CSNK2B, KIF11, GAL, DCX, DLL3, FRMD3, STMN4, ARFGEF3, RCOR2, LGALSL, SNAP91, HDAC1, INTS1, CLIP1, SHANK2, TMCC1, CTTN, DIP2B, TCF3, VCAN, CMTR1, UBTF, MSH6, STX7, SRRM2, DCLK1, PSME3IP1, IGF2BP3, CDH6, ZC3H11A, ANK2, AHSG, MATR3, CDK14, MAP1B, PHF20, PARG, SRSF2, ITSN1, LRFN1, ABL2, PRKCB, PCLO, GRIP1, PPHLN1, TTF1, HCN3, NPM1, CTNND1, MAST1, LIN28A, SNX30, F11, SHANK1, HNRNPK, AAGAB, SET, HROB, TNC, HP1BP3, NCBP3, TMEM200A, ZNF568, GAS2, PLCB1, ELFN2, TTC9, CTNNA2, PAK2, BAZ1B, SEC31A, SIPA1L2, NOC2L, WDR37, ABLIM1, CFL1, RAI14, TMEM184B, RNF123, TRIM36, HOMER3, RPS6, DDX41, SHISA6, TNIK, DEK, PRKCE, USP10, MICAL1, TJP1, TTYH3, DBN1, ITM2C, TPD52L1, APC, CLASP2, PHRF1, HJURP, TOE1, TGOLN2, PPP1R3E, RIMS1, UBN2, PIK3C2B, SYN1, MAPK1, BZW1, RASSF2, TOP2B, NGFR, MTDH, NUAK1, EPB41L3, AHNAK, AKAP12, BAG3, PTBP1, MAP2, TNRC6C, CCDC93, HIRIP3, CLASP1, JUP, GSN, PALM, FANCM, UTRN, MAPT, ATP2C2, PWP1, NBEA, PHYHIPL, MAPRE2, HDAC2, PRKDC, TACC2, MAGED2, CHCHD3, SRSF6, RABEP1, RLF, AXIN2, PRRT2, SRRM4, TMCC2, ERBB2, NACAD, EZH2, MAP7D1, TRIM28, RSRC2, CAMK2B, RALY, NES, ADAMTS16, TSPAN16, PDE4D, SYN3, PAK4, SRGAP2, DTNA, ENO1, DNAJA3, LMNB1, CCSER1, NEFL, CHD2, SLK, SUGP1, PJA1, EPHA8, ARID3A, NEFM, YTHDC1, CHGB, KHDRBS1, S100A11, MORF4L2, SRSF5, IGF2BP1, UBXN2B, LIMA1, PDZD4, ACSS2, SRSF10, SKA3, SON, GIGYF1, DPYSL3, CHD7, NUF2, HRC, PPIG
Column: Table_2.xlsx-Sheet2-Gene_names

Paper: PMC11024424
